Paper: PMC5932604 (part 1 of 2)
Source: Rummagene, which extracts columns of genes from supplementary tables. Genes are given as human symbols even where the study used another organism, and not in the table's order.

Column: supp_gr.229070.117_Supplemental_Table_S9.xlsx-Supplemental_Table_S9-Unnamed_6
Caption: Supplemental Material
Genes (93): ADGRD1 ADRA1A ALDH1L1 ANK2 ARAP3 ASPSCR1 BMP7 CARD11 CCND3 CD248 CERS1 CFAP46 CHP2 CHST12 CLIC3 COL4A2 COL6A1 CPED1 CRYZL1 DIPK1C DPYD EFHD2 EHF ELFN1 ENAH ESR1 ETS2 FANCF FAT2 FHL2 FOXQ1 FSCN2 GOLGA3 GSE1 HDAC4 HIF3A HLX IL16 IL22RA1 ISG20L2 JPH4 KDM4B LRCH2 LRP5 LYN MCC MDGA1 MOB3C MSLN MTBP NXF1 PAM PANX2 PDIA5 PPFIA4 PPIL6 PPP1R13B PRDM16 PRKCB PROSER2 PRSS23 PSMG4 PTK7 PUS7 PVALEF RND3 SBSPON SCHIP1 SCN1B SHCBP1L SLA SMYD2 SORCS2 SPON2 STARD3NL SVEP1 SYNE1 TBX3 TBX4 TCIRG1 TMEM132B TNFRSF8 TRAM2 TRIO TRIP6 TSLP TSPAN9 USP31 VGLL4 YJU2B ZC3H4 ZFHX3 ZNF675

Column: supp_gr.229070.117_Supplemental_Table_S9.xlsx-Supplemental_Table_S9-Unnamed_7
Caption: Supplemental Material
Genes (93): ADGRD1 ADRA1A ALDH1L1 ANK2 ARAP3 ASPSCR1 BMP7 CARD11 CCND3 CD248 CERS1 CFAP46 CHP2 CHST12 CLIC3 COL4A2 COL6A1 CPED1 CRYZL1 DIPK1C DPYD EFHD2 EHF ELFN1 ENAH ESR1 ETS2 FANCF FAT2 FHL2 FOXQ1 FSCN2 GOLGA3 HDAC4 HIF3A HLX IL16 IL22RA1 ISG20L2 JPH4 KDM4B LRCH2 LRP5 LYN MCC MDGA1 MOB3C MSLN MTBP NXF1 PAM PANX2 PDIA5 PPFIA4 PPIL6 PPP1R13B PRDM16 PRKCB PROSER2 PRR36 PRSS23 PSMG4 PTK7 PUS7 PVALEF RND3 SBSPON SCHIP1 SCN1B SHCBP1L SLA SMYD2 SORCS2 SPON2 STARD3NL SVEP1 SYNE1 TBX3 TBX4 TCIRG1 TMEM132B TNFRSF8 TRAM2 TRIO TRIP6 TSLP TSPAN9 USP31 VGLL4 YJU2B ZC3H4 ZFHX3 ZNF675

Column: supp_gr.229070.117_Supplemental_Table_S9.xlsx-Supplemental_Table_S9-Unnamed_9
Caption: Supplemental Material
Genes (135): AACS ACOT11 ADGRD1 ADRA1A ALDH1L1 ALOX5AP ANK2 ANKLE2 ARAP3 ASIC2 ASPSCR1 ATPSCKMT BACC1 BLID BMP7 C3orf80 CARD11 CCND3 CD248 CD46 CERS1 CFAP46 CHP2 CHST12 CLIC3 COL4A2 COL6A1 CPED1 CRYL1 CRYZL1 DIPK1C DPYD EFHD2 EHF ELFN1 ENAH EPHA2 ESR1 ETNK1 ETS1 ETS2 FANCF FAT2 FCGR2C FHIP1A FHL2 FOXF1 FOXJ2 FOXQ1 FSCN2 GSE1 HDAC4 HIF3A HLX HOXC12 IL16 IL22RA1 IRX1 IRX4 ISG20L2 ITGA3 JARID2 JPH4 KCNAB2 KCNU1 KDM4B LMTK1 LRCH2 LRP5 LSAMP LYN MCC MDGA1 MICAL3 MOB3C MRC2 MRPL23 MSLN MTBP MTX3 MYOG NCR2 NFATC2 NT5M NXF1 PAM PANX2 PHF12 PPIL6 PPP1R13B PRDM16 PREX1 PRKCB PROSER2 PRSS23 PSMG4 PTK7 PUS7 RFLNB RND3 SBSPON SCHIP1 SCN1B SEC22A SHCBP1L SLC45A1 SMYD2 SNAI2 SORCS2 SPON2 STARD3NL STEAP2 SVEP1 SYNE1 TBX3 TBX4 TCIRG1 TG TNFRSF8 TRAM2 TRIO TRIP6 TSLP TSPAN9 UBASH3B UNC5B USP31 USP44 VGLL4 YJU2B ZC3H4 ZFHX3 ZFP36L2 ZNF503 ZNF675

Column: supp_gr.229070.117_Supplemental_Table_S9.xlsx-Supplemental_Table_S9-Unnamed_10
Caption: Supplemental Material
Genes (134): AACS ACOT11 ADGRD1 ADRA1A ALDH1L1 ALOX5AP ANK2 ANKLE2 ARAP3 ASIC2 ASPSCR1 ATPSCKMT BACC1 BLID BMP7 C3orf80 CARD11 CCND3 CD248 CD46 CERS1 CFAP46 CHP2 CHST12 CLIC3 COL4A2 COL6A1 CPED1 CRYL1 CRYZL1 DIPK1C DPYD EFHD2 EHF ELFN1 ENAH EPHA2 ESR1 ETNK1 ETS1 ETS2 FANCF FAT2 FHIP1A FHL2 FOXF1 FOXJ2 FOXQ1 FSCN2 HDAC4 HIF3A HLX HOXC12 IL16 IL22RA1 IRX1 IRX4 ISG20L2 ITGA3 JARID2 JPH4 KCNAB2 KCNU1 KDM4B LMTK1 LRCH2 LRP5 LSAMP LYN MCC MDGA1 MICAL3 MOB3C MRC2 MRPL23 MSLN MTBP MTX3 MYOG NCR2 NFATC2 NT5M NXF1 PAM PANX2 PHF12 PPIL6 PPP1R13B PRDM16 PREX1 PRKCB PROSER2 PRR36 PRSS23 PSMG4 PTK7 PUS7 RFLNB RND3 SBSPON SCHIP1 SCN1B SEC22A SHCBP1L SLC45A1 SMYD2 SNAI2 SORCS2 SPON2 STARD3NL STEAP2 SVEP1 SYNE1 TBX3 TBX4 TCIRG1 TG TNFRSF8 TRAM2 TRIO TRIP6 TSLP TSPAN9 UBASH3B UNC5B USP31 USP44 VGLL4 YJU2B ZC3H4 ZFHX3 ZFP36L2 ZNF503 ZNF675

Column: supp_gr.229070.117_Supplemental_Table_S8.xlsx-Supplementary_Table_S8-Unnamed_6
Caption: Supplemental Material
Genes (415): ABCA8 ACTRT2 ACY1 ADAMTS2 ADAMTS5 ADAMTS6 ADCY1 ADGRD1 ADRA1A ADRA1D ADRB1 AFAP1L2 AGMO AHRR AJAP1 ALDH1L1 ALPL ANK2 ANKRD33B ANO2 ANO4 AP2B1 APOB ARAP3 ARHGAP24 ARHGAP6 ARHGDIB ARHGEF26 ARHGEF9 ARID1B ARL15 ARMC2 ASAP2 ASPSCR1 ATP9A AXL BCAS3 BCR BID BIN1 BLOC1S2 BMERB1 BMP7 BNC1 BRCA1 BRSK1 BSDC1 BTBD3 C3orf70 C9 CABLES1 CACNA1C CACNA2D1 CAMK4 CARD11 CARM1 CBS CCDC68 CCND3 CD248 CD55 CDCP2 CDH11 CEP112 CEP128 CERS1 CFAP46 CFAP90 CHD9 CHODL CHP2 CHST12 CHST14 CLIC3 COL20A1 COL23A1 COL3A1 COL4A1 COL4A2 COL6A1 COLGALT1 CPED1 CRHR1 CRMP1 CRTC1 CRYZL1 CTIF CTRC CTSB CXCL14 DAAM2 DENND2A DIP2C DIPK1C DKK3 DLGAP2 DOCK11 DOT1L DPM3 DPP7 DPYD DUSP3 DYNC2H1 EBF1 EBF2 ECRG4 EDNRB EFHD2 EHF EIF4EBP3 ELFN1 ELFN2 EML1 ENAH ENOX1 ENTREP2 EPC1 EPHB6 ESR1 ETS2 EVC2 FAM181A FAM20C FANCF FAT2 FHL2 FHOD3 FIBCD1 FLT1 FOXN4 FOXQ1 FSCN2 GAA GALNT10 GALNT16 GALT GAS7 GATAD2B GDF10 GIN1 GLI3 GLIS3 GNG2 GOLGA3 GPBP1L1 GPR142 GPSM2 GSE1 GTPBP3 H2AC6 HABP4 HAO1 HDAC4 HIF3A HIVEP3 HLF HLX HMX1 HNRNPH3 HOXD12 HS1BP3 HTRA3 IBA57 ID3 IDH2 IL15 IL16 IL22RA1 IRAK1BP1 ISG20L2 ISL1 ITGB8 JAKMIP3 JAM2 JOSD2 JPH4 JSRP1 KCNQ2 KCTD1 KCTD17 KDM4B KIAA1755 KIF26A KIF26B KIRREL1 KLF12 KLHL29 KLHL36 KLHL38 KLHL5 KLK4 KMT5A KNDC1 KSR1 LAMA4 LDB2 LDLR LGALS3 LHFPL6 LMO1 LOXL2 LRCH2 LRP1B LRP5 LRRC71 LRRFIP1 LYN MAD1L1 MAEA MAFB MCC MCF2L MDGA1 MED13L METTL24 MFAP2 MICAL3 MICALL1 MIDEAS MISP MMP14 MN1 MOB3C MSH3 MSLN MTBP MTMR2 MVB12B MYO16 MYO1E NAV1 NCAPH NECAB1 NEDD4L NEDD9 NFIB NFIC NKAIN4 NOP56 NPAS3 NT5DC4 NXF1 NXN ODAD1 OGFOD3 PAM PANX2 PARVA PBX3 PCDHB15 PDE3A PDIA5 PEX39 PGPEP1L PHGDH PHYHIP PIAS1 PIM1 PIM3 PIR PLA2G6 PLCB1 PLD3 PLEKHA2 PLEKHG6 PLOD2 PLXNB3 PPFIA4 PPIL6 PPP1R13B PPP1R1B PRDM16 PREX1 PRKCB PRMT9 PRNP PROCR PROSER2 PRSS23 PSD3 PSMG4 PSRC1 PTGER2 PTK7 PUS7 PVALEF RAB12 RAB35 RAD51B RALGAPA2 RAPGEF1 RD3 RETREG1 RGS17 RIPK1 RMI2 RND3 RPL38 RSPO2 RUNX1 SAMD14 SAP30BP SBSPON SCHIP1 SCML4 SCN1B SDHA SDK1 SEC63 SFR1 SGIP1 SHCBP1L SHISAL1 SKI SLA SLC16A12 SLC17A9 SLC25A37 SLC27A1 SLC31A1 SLCO3A1 SLX9 SMAD6 SMARCA2 SMG1 SMYD2 SNRNP200 SNTB1 SNX29 SOD2 SORCS2 SORCS3 SOX5 SPAAR SPATS2 SPATS2L SPG7 SPHK1 SPON2 SRC SRRT SSBP3 ST6GALNAC6 STARD3NL STEAP1 STIM2 STK17B STK32C STRN4 STS SUCO SUMO3 SVEP1 SYDE1 SYNE1 SYNE3 SYNJ2 TAF1 TBX3 TBX4 TBX5 TCF4 TCIRG1 TFF3 TIMP1 TLCD3A TMEM132B TMEM14B TMEM71 TNC TNFRSF8 TNRC18 TNS1 TRAM2 TRAP1 TRERF1 TRIO TRIOBP TRIP6 TRPV3 TSLP TSPAN32 TSPAN9 TTC14 TUBA1A UBASH3B UBXN8 USP31 VGLL4 VIT VPS36 WNT9A XYLT1 YARS1 YES1 YJU2B ZBTB46 ZC3H4 ZDHHC9 ZFHX3 ZMAT4 ZNF135 ZNF385D ZNF516 ZNF550 ZNF606 ZNF611 ZNF616 ZNF665 ZNF675 ZNF697 ZNF710 ZNF827 ZNF85 ZNF98

Column: supp_gr.229070.117_Supplemental_Table_S8.xlsx-Supplementary_Table_S8-Unnamed_7
Caption: Supplemental Material
Genes (415): ABCA8 ACTRT2 ACY1 ADAMTS2 ADAMTS5 ADAMTS6 ADCY1 ADGRD1 ADRA1A ADRA1D ADRB1 AFAP1L2 AGMO AHRR AJAP1 ALDH1L1 ALPL ANK2 ANKRD33B ANO2 ANO4 AP2B1 APOB ARAP3 ARHGAP24 ARHGAP6 ARHGDIB ARHGEF26 ARHGEF9 ARID1B ARL15 ARMC2 ASAP2 ASPSCR1 ATP9A AXL AZIN2 BCAS3 BCR BID BIN1 BLOC1S2 BMERB1 BMP7 BNC1 BRCA1 BRSK1 BSDC1 BTBD3 C3orf70 C9 CABLES1 CACNA1C CACNA2D1 CAMK4 CARD11 CARM1 CBS CCDC68 CCND3 CD248 CD55 CDCP2 CDH11 CEP112 CEP128 CERS1 CFAP46 CFAP90 CHD9 CHODL CHP2 CHST12 CHST14 CLIC3 COL20A1 COL23A1 COL3A1 COL4A1 COL4A2 COL6A1 COLGALT1 CPED1 CRHR1 CRMP1 CRTC1 CRYZL1 CTIF CTRC CTSB CXCL14 DAAM2 DENND2A DIP2C DIPK1C DKK3 DLGAP2 DOCK11 DOT1L DPM3 DPP7 DPYD DUSP3 DYNC2H1 EBF1 EBF2 ECRG4 EDNRB EFHD2 EHF EIF4EBP3 ELFN1 ELFN2 EML1 ENAH ENOX1 ENTREP2 EPC1 EPHB6 ESR1 ETS2 EVC2 FAM181A FAM20C FANCF FAT2 FHL2 FHOD3 FIBCD1 FLT1 FOXN4 FOXQ1 FSCN2 GAA GALNT10 GALNT16 GALT GAS7 GATAD2B GIN1 GLI3 GLIS3 GNG2 GOLGA3 GPBP1L1 GPR142 GPSM2 GTPBP3 H2AC6 HABP4 HAO1 HDAC4 HIF3A HIVEP3 HLF HLX HMX1 HNRNPH3 HOXD12 HS1BP3 HTRA3 IBA57 ID3 IDH2 IL15 IL16 IL22RA1 IRAK1BP1 ISG20L2 ISL1 ITGB8 JAKMIP3 JAM2 JOSD2 JPH4 JSRP1 KCNQ2 KCTD1 KCTD17 KDM4B KIAA1755 KIF26A KIF26B KIRREL1 KLF12 KLHL29 KLHL36 KLHL38 KLHL5 KLK4 KMT5A KNDC1 KSR1 LAMA4 LDB2 LDLR LGALS3 LHFPL6 LMO1 LOC400499 LOXL2 LRCH2 LRP1B LRP5 LRRC71 LRRFIP1 LYN MAD1L1 MAEA MAFB MCC MCF2L MDGA1 MED13L METTL24 MFAP2 MICAL3 MICALL1 MIDEAS MISP MMP14 MN1 MOB3C MSH3 MSLN MTBP MTMR2 MVB12B MYO16 MYO1E NAV1 NCAPH NECAB1 NEDD4L NEDD9 NFIB NFIC NKAIN4 NOP56 NPAS3 NT5DC4 NXF1 NXN ODAD1 OGFOD3 PAM PANX2 PARVA PBX3 PCDHB15 PDE3A PDIA5 PEX39 PGPEP1L PHGDH PHYHIP PIAS1 PIM1 PIM3 PIR PLA2G6 PLCB1 PLD3 PLEKHA2 PLEKHG6 PLOD2 PLXNB3 PPFIA4 PPIL6 PPP1R13B PPP1R1B PRDM16 PREX1 PRKCB PRMT9 PRNP PROCR PROSER2 PRR36 PRSS23 PSD3 PSMG4 PSRC1 PTGER2 PTK7 PUS7 PVALEF RAB12 RAB35 RAD51B RALGAPA2 RAPGEF1 RD3 RETREG1 RGS17 RIPK1 RMI2 RND3 RPL38 RSPO2 RUNX1 SAMD14 SAP30BP SBSPON SCHIP1 SCML4 SCN1B SDHA SDK1 SEC63 SEPTIN9 SFR1 SGIP1 SHCBP1L SHISAL1 SKI SLA SLC16A12 SLC17A9 SLC25A37 SLC27A1 SLC31A1 SLCO3A1 SLX9 SMAD6 SMARCA2 SMG1 SMYD2 SNRNP200 SNTB1 SNX29 SORCS2 SORCS3 SOX5 SPAAR SPATS2 SPATS2L SPG7 SPHK1 SPON2 SRC SRRT SSBP3 ST6GALNAC6 STARD3NL STEAP1 STIM2 STK17B STK32C STRN4 STS SUCO SUMO3 SVEP1 SYDE1 SYNE1 SYNJ2 TAF1 TBX3 TBX4 TBX5 TCF4 TCIRG1 TFF3 TIMP1 TLCD3A TMEM132B TMEM14B TMEM71 TNC TNFRSF8 TNRC18 TNS1 TRAM2 TRAP1 TRERF1 TRIO TRIOBP TRIP6 TRPV3 TSLP TSPAN32 TSPAN9 TTC14 TUBA1A UBASH3B UBXN8 USP31 VGLL4 VIT VPS36 WNT9A XYLT1 YARS1 YES1 YJU2B ZBTB46 ZC3H4 ZDHHC9 ZFHX3 ZMAT4 ZNF135 ZNF385D ZNF516 ZNF550 ZNF606 ZNF611 ZNF616 ZNF665 ZNF675 ZNF697 ZNF710 ZNF827 ZNF85 ZNF98

Column: supp_gr.229070.117_Supplemental_Table_S8.xlsx-Supplementary_Table_S8-Unnamed_9
Caption: Supplemental Material
Genes (636): AACS ABCA8 ACADM ACOT11 ACTRT2 ACY1 ADAM19 ADAMTS2 ADAMTS5 ADAMTS6 ADCY1 ADGRB3 ADGRD1 ADRA1A ADRA1D ADRB1 AFAP1L2 AGMO AGPAT4 AHRR AJAP1 AKAP6 ALDH1L1 ALOX5AP ALPL AMOTL2 ANAPC10 ANK2 ANKLE2 ANKRD11 ANKRD33B ANKRD40 ANO2 ANO4 AP2B1 APBA2 APOB APP ARAP3 ARHGAP24 ARHGAP27 ARHGAP6 ARHGDIB ARHGEF26 ARHGEF9 ARID1B ARID5A ARL15 ASAP2 ASIC2 ASPSCR1 ATP12A ATP2B2 ATP2B4 ATP6V1C1 ATP8B3 ATP9A ATPSCKMT AUTS2 AXL BACC1 BACH2 BAG3 BAIAP2 BANP BCL11B BCOR BCR BID BIN1 BLID BLOC1S2 BMERB1 BMP7 BNC1 BOD1 BRCA1 BRINP3 BRSK1 BSDC1 BTBD3 C3orf70 C3orf80 C9 CABLES1 CACNA1C CACNA2D1 CALD1 CAMK1D CAMK4 CAMTA1 CAPRIN2 CARD11 CARM1 CBS CC2D1B CCDC3 CCDC68 CCND3 CD248 CD46 CD55 CDH11 CDH4 CELSR1 CEP112 CEP128 CERS1 CFAP46 CFAP90 CHD9 CHODL CHP2 CHST12 CHST14 CHST2 CLCF1 CLIC3 CLIC6 CLXN COL12A1 COL15A1 COL20A1 COL23A1 COL3A1 COL4A2 COL6A1 COL6A2 COLGALT1 CPED1 CPM CRACR2A CRHR1 CRMP1 CRTC1 CRYL1 CRYZL1 CSMD1 CTRC CTSB CUX1 CXCL14 DAAM2 DAP DENND2A DHFR DIO3 DIP2C DIPK1C DKK3 DLG1 DLGAP2 DOCK11 DOT1L DPM3 DPP7 DPYD DUSP3 DYNC2H1 EBF1 EBF2 ECRG4 EDNRB EFHD2 EHF EIF2S2 EIF4EBP3 EIPR1 ELFN1 ELFN2 EMID1 EML1 ENAH ENDOV ENOX1 EPC1 EPHA2 EPHB6 EPM2A ESR1 ETNK1 ETS1 ETS2 EVC2 EVX1 EZR FAM181A FAM20C FAM47C FAM81A FANCF FAT2 FCGR2C FHIP1A FHL2 FHOD3 FIBCD1 FLT1 FOXF1 FOXJ2 FOXL1 FOXN3 FOXN4 FOXQ1 FRG1 FSCN2 FZD7 GAA GALNT10 GALNT16 GALNTL6 GALT GAS7 GATAD2B GATB GDF10 GEMIN4 GIN1 GLI3 GLIS3 GNAS GNG2 GPBP1L1 GPR142 GPSM2 GRPEL1 GSDMC GSE1 GSR GTPBP3 H2AC6 H3-7 HABP2 HABP4 HAO1 HAPSTR1 HAS2 HDAC4 HIF3A HIVEP3 HLF HLX HMX1 HNRNPH3 HOXC12 HOXD12 HRCT1 HS1BP3 HS6ST1 HSPA8 HTRA3 HTRA4 IBA57 ID3 IDH2 IGSF9B IL15 IL16 IL22RA1 INSYN2B IRAK1BP1 IRS1 IRX1 IRX3 IRX4 ISG20L2 ISL1 ITGA3 ITGB8 JAKMIP3 JAM2 JARID2 JOSD2 JPH4 KCNAB2 KCNH3 KCNJ15 KCNQ2 KCNU1 KCTD1 KCTD17 KDM4B KIAA1755 KIF26A KIF26B KIRREL1 KLF12 KLF5 KLF6 KLHDC4 KLHL29 KLHL36 KLHL38 KLHL5 KLK4 KMT5A KNDC1 KSR1 LAMA4 LDB2 LDLR LDLRAD4 LGALS3 LHFPL6 LMO1 LMO3 LMTK1 LOXL2 LRCH2 LRP1B LRP5 LRRC53 LRRC58 LRRC71 LRRFIP1 LRRN2 LSAMP LYN LZTS1 MAD1L1 MAEA MAFB MCC MCF2L MCTP2 MDGA1 MED13L MEOX1 METRNL METTL24 MFAP2 MICAL3 MICALL1 MIDEAS MISP MMP14 MN1 MOB3C MRC2 MRPL23 MRPL38 MSLN MTBP MTMR2 MTOR MTX3 MVB12B MYO16 MYOG NAV1 NCAPH NCR2 NDUFV2 NECAB1 NEDD4L NEDD9 NFATC2 NFIA NFIB NFIC NFKB1 NID1 NKAIN4 NKX6-1 NOP56 NPAS2 NPAS3 NPIPB11 NR2F1 NT5DC4 NT5M NXF1 NXN NXNL2 OAZ1 ODAD1 OGFOD3 OPA1 OR1D5 ORAI3 OSMR PACRG PALM2AKAP2 PAM PANX2 PAQR9 PARVA PAX5 PBX3 PCDHB15 PDE3A PDZD2 PEX39 PGPEP1L PHF12 PHGDH PHLDA1 PHYHIP PIAS1 PIM1 PIM3 PIN1 PIR PITPNC1 PLA2G6 PLCB1 PLCB4 PLD3 PLEKHG6 PLOD2 PLS3 PLXNB3 POM121L2 POU3F1 PPIL6 PPP1R13B PPP1R1B PRDM1 PRDM16 PREX1 PRKCB PRMT9 PRNP PROCR PROSER2 PROX1 PRSS23 PSAPL1 PSD3 PSMG4 PSRC1 PTGER2 PTGES PTK7 PUS7 PXDNL QDPR RAB12 RAB20 RAB35 RAD51B RALGAPA2 RAPGEF1 RASA3 RBM38 RBMS1 RBMS3 RD3 REG3G RERG RETREG1 RFLNB RFX2 RGS17 RIPK1 RMI2 RND3 RNF152 RPL38 RPTOR RRM2 RSPO2 RUNX1 S100G S100PBP SAMD11 SAMD14 SAP30BP SBSPON SCHIP1 SCML4 SCN1B SCP2D1 SDHA SDK1 SDK2 SEC22A SEC63 SESN1 SESN3 SETD2 SFR1 SFRP1 SGIP1 SH3PXD2A SHB SHCBP1L SHISAL1 SIK1 SKI SLC13A4 SLC16A12 SLC16A9 SLC17A9 SLC25A37 SLC27A1 SLC2A14 SLC31A1 SLC39A10 SLC3A2 SLC45A1 SLC47A1 SLC5A3 SLCO3A1 SLITRK2 SLX9 SMAD6 SMAD7 SMARCA2 SMG1 SMYD2 SNAI2 SNED1 SNRNP200 SNTB1 SNX29 SOD2 SORCS2 SORCS3 SOX5 SPATS2L SPG7 SPHK1 SPON2 SRC SRRM4 SRRT SSBP3 ST6GALNAC6 STARD3NL STEAP1 STEAP2 STIM2 STK17B STK32C STRN4 STS SUCO SUMO3 SUPT3H SVEP1 SYDE1 SYNDIG1 SYNE1 SYNE3 SYNJ2 TAF1 TAF4 TAFA5 TBC1D1 TBC1D22A TBX2 TBX3 TBX4 TBX5 TCERG1L TCF4 TCIRG1 TENM3 TFF3 TG TIAM1 TIMP1 TLCD3A TLN2 TMEM132C TMEM14B TMEM250 TMEM71 TNC TNFRSF8 TNRC18 TNS1 TRAM2 TRAP1 TRERF1 TRIB2 TRIM27 TRIO TRIOBP TRIP6 TRPV3 TSEN2 TSHZ3 TSLP TSPAN32 TSPAN9 TTC14 TTLL11 TUBA1A UBASH3B UGCG UNC5B URI1 USP25 USP31 USP44 UXT VGLL4 VIT VPS36 WDR25 WNT4 WNT9A XYLT1 YES1 YJU2B ZBTB46 ZC3H4 ZCCHC2 ZDHHC9 ZFHX3 ZFP36L2 ZIC1 ZIM2 ZMAT4 ZNF135 ZNF385D ZNF503 ZNF516 ZNF536 ZNF550 ZNF606 ZNF611 ZNF616 ZNF665 ZNF675 ZNF697 ZNF703 ZNF710 ZNF730 ZNF770 ZNF787 ZNF827 ZNF85 ZNF98

Column: supp_gr.229070.117_Supplemental_Table_S8.xlsx-Supplementary_Table_S8-Unnamed_10
Caption: Supplemental Material
Genes (633): AACS ABCA8 ACADM ACOT11 ACTRT2 ACY1 ADAM19 ADAMTS2 ADAMTS5 ADAMTS6 ADCY1 ADGRB3 ADGRD1 ADRA1A ADRA1D ADRB1 AFAP1L2 AGMO AGPAT4 AHRR AJAP1 AKAP6 ALDH1L1 ALOX5AP ALPL AMOTL2 ANAPC10 ANK2 ANKLE2 ANKRD11 ANKRD33B ANKRD40 ANO2 ANO4 AP2B1 APBA2 APOB APP ARAP3 ARHGAP24 ARHGAP27 ARHGAP6 ARHGDIB ARHGEF26 ARHGEF9 ARID1B ARID5A ARL15 ASAP2 ASIC2 ASPSCR1 ATP12A ATP2B2 ATP2B4 ATP6V1C1 ATP8B3 ATP9A ATPSCKMT AUTS2 AXL AZIN2 BACC1 BACH2 BAG3 BAIAP2 BANP BCL11B BCOR BCR BID BIN1 BLID BLOC1S2 BMERB1 BMP7 BNC1 BOD1 BRCA1 BRINP3 BRSK1 BSDC1 BTBD3 C3orf70 C3orf80 C9 CABLES1 CACNA1C CACNA2D1 CALD1 CAMK1D CAMK4 CAMTA1 CAPRIN2 CARD11 CARM1 CBS CC2D1B CCDC3 CCDC68 CCND3 CD248 CD46 CD55 CDH11 CDH4 CELSR1 CEP112 CEP128 CERS1 CFAP46 CFAP90 CHD9 CHODL CHP2 CHST12 CHST14 CHST2 CLCF1 CLIC3 CLIC6 CLXN COL12A1 COL15A1 COL20A1 COL23A1 COL3A1 COL4A2 COL6A1 COL6A2 COLGALT1 CPED1 CPM CRACR2A CRHR1 CRMP1 CROCC2 CRTC1 CRYL1 CRYZL1 CSMD1 CTRC CTSB CUX1 CXCL14 DAAM2 DAP DENND2A DHFR DIO3 DIP2C DIPK1C DKK3 DLG1 DLGAP2 DOCK11 DOT1L DPM3 DPP7 DPYD DUSP3 DYNC2H1 EBF1 EBF2 ECRG4 EDNRB EFHD2 EHF EIF2S2 EIF4EBP3 EIPR1 ELFN1 ELFN2 EMID1 EML1 ENAH ENDOV ENOX1 EPC1 EPHA2 EPHB6 EPM2A ESR1 ETNK1 ETS1 ETS2 EVC2 EVX1 EZR FAM181A FAM20C FAM47C FAM81A FANCF FAT2 FHIP1A FHL2 FHOD3 FIBCD1 FLT1 FOXF1 FOXJ2 FOXL1 FOXN3 FOXN4 FOXQ1 FRG1 FSCN2 FZD7 GAA GALNT10 GALNT16 GALNTL6 GALT GAS7 GATAD2B GATB GEMIN4 GIN1 GLI3 GLIS3 GNAS GNG2 GPBP1L1 GPR142 GPSM2 GRPEL1 GSDMC GSR GTPBP3 GVQW3 H2AC6 HABP2 HABP4 HAO1 HAPSTR1 HAS2 HDAC4 HIF3A HIVEP3 HLF HLX HMX1 HNRNPH3 HOXC12 HOXD12 HRCT1 HS1BP3 HS6ST1 HSPA8 HTRA3 HTRA4 IBA57 ID3 IDH2 IGSF9B IL15 IL16 IL22RA1 INSYN2B IRAK1BP1 IRS1 IRX1 IRX3 IRX4 ISG20L2 ISL1 ITGA3 ITGB8 JAKMIP3 JAM2 JARID2 JOSD2 JPH4 KCNAB2 KCNH3 KCNJ15 KCNQ2 KCNU1 KCTD1 KCTD17 KDM4B KIAA1755 KIF26A KIF26B KIRREL1 KLF12 KLF5 KLF6 KLHDC4 KLHL29 KLHL36 KLHL38 KLHL5 KLK4 KMT5A KNDC1 KSR1 LAMA4 LDB2 LDLR LDLRAD4 LGALS3 LHFPL6 LMO1 LMO3 LMTK1 LOC400499 LOXL2 LRCH2 LRP1B LRP5 LRRC53 LRRC58 LRRC71 LRRFIP1 LRRN2 LSAMP LYN LZTS1 MAD1L1 MAEA MAFB MCC MCF2L MCTP2 MDGA1 MED13L MEOX1 METRNL METTL24 MFAP2 MICAL3 MICALL1 MIDEAS MISP MMP14 MN1 MOB3C MRC2 MRPL23 MRPL38 MSLN MTBP MTMR2 MTOR MTX3 MVB12B MYO16 MYOG NAV1 NCAPH NCR2 NDUFV2 NECAB1 NEDD4L NEDD9 NFATC2 NFIA NFIB NFIC NFKB1 NID1 NKAIN4 NKX6-1 NOP56 NPAS2 NPAS3 NPIPB11 NR2F1 NT5DC4 NT5M NXF1 NXN NXNL2 OAZ1 ODAD1 OGFOD3 OPA1 OR1D5 ORAI3 OSMR PACRG PAM PANX2 PAQR9 PARVA PAX5 PBX3 PCDHB15 PDE3A PDZD2 PEX39 PGPEP1L PHF12 PHGDH PHLDA1 PHYHIP PIAS1 PIM1 PIM3 PIN1 PIR PITPNC1 PLA2G6 PLCB1 PLCB4 PLD3 PLEKHG6 PLOD2 PLS3 PLXNB3 POM121L2 POU3F1 PPIL6 PPP1R13B PPP1R1B PRDM1 PRDM16 PREX1 PRKCB PRMT9 PRNP PROCR PROSER2 PROX1 PRR36 PRSS23 PSAPL1 PSD3 PSMG4 PSRC1 PTGER2 PTGES PTK7 PUS7 PXDNL QDPR RAB12 RAB20 RAB35 RAD51B RALGAPA2 RAPGEF1 RASA3 RBM38 RBMS1 RBMS3 RD3 REG3G RERG RETREG1 RFLNB RFX2 RGS17 RIPK1 RMI2 RND3 RNF152 RPL38 RPTOR RSPO2 RUNX1 S100G S100PBP SAMD11 SAMD14 SAP30BP SBSPON SCHIP1 SCML4 SCN1B SCP2D1 SDHA SDK1 SDK2 SEC22A SEC63 SEPTIN9 SESN1 SESN3 SETD2 SFR1 SFRP1 SGIP1 SH3PXD2A SHB SHCBP1L SHISAL1 SIK1 SKI SLC13A4 SLC16A12 SLC16A9 SLC17A9 SLC25A37 SLC27A1 SLC2A14 SLC31A1 SLC39A10 SLC3A2 SLC45A1 SLC47A1 SLCO3A1 SLX9 SMAD6 SMAD7 SMARCA2 SMG1 SMYD2 SNAI2 SNED1 SNRNP200 SNTB1 SNX29 SORCS2 SORCS3 SOX5 SPATS2L SPG7 SPHK1 SPON2 SRC SRRM4 SRRT SSBP3 ST6GALNAC6 STARD3NL STEAP1 STEAP2 STIM2 STK17B STK32C STRN4 STS SUCO SUMO3 SUPT3H SVEP1 SYDE1 SYNDIG1 SYNE1 SYNE3 SYNJ2 TAF1 TAF4 TAFA5 TBC1D1 TBC1D22A TBX2 TBX3 TBX4 TBX5 TCERG1L TCF4 TCIRG1 TENM3 TFF3 TG TIAM1 TIMP1 TLCD3A TLN2 TMEM132C TMEM14B TMEM250 TMEM71 TNC TNFRSF8 TNRC18 TNS1 TRAM2 TRAP1 TRERF1 TRIB2 TRIM27 TRIO TRIOBP TRIP6 TRPV3 TSEN2 TSHZ3 TSLP TSPAN32 TSPAN9 TTC14 TTLL11 TUBA1A UBASH3B UGCG UNC5B URI1 USP25 USP31 USP44 UXT VGLL4 VIT VPS36 WDR25 WNT4 WNT9A XYLT1 YES1 YJU2B ZBTB46 ZC3H4 ZCCHC2 ZDHHC9 ZFHX3 ZFP36L2 ZIC1 ZIM2 ZMAT4 ZNF135 ZNF385D ZNF503 ZNF516 ZNF536 ZNF550 ZNF606 ZNF611 ZNF616 ZNF665 ZNF675 ZNF697 ZNF703 ZNF710 ZNF730 ZNF770 ZNF787 ZNF827 ZNF85 ZNF98

Column: supp_gr.229070.117_Supplemental_Table_S3.xlsx-Supplemental_Table_S3-Unnamed_4; supp_gr.229070.117_Supplemental_Table_S3.xlsx-Supplemental_Table_S3-Unnamed_5
Caption: Supplemental Material
Genes (89): ADAMTS10 ADAMTS15 ADRA2C AJAP1 AKAP6 ALDH1A3 AOC3 ARHGAP6 AUTS2 BAZ1A BMAL2 BMP5 C1QTNF1 CACNA1C CCDC68 CD9 CDK15 CHGB CNTN3 COL4A2 COLEC12 CSGALNACT1 DDIT4L DLC1 EPHB6 ESR1 EYA4 FAT1 FMN1 FOXD2 GABBR2 GADD45B GDF15 GDF6 GLDN GNA14 HEY1 HHIPL1 HOXD8 HSD11B1 IKBKB KAZN KIF26B LARGE1 LPAR3 LYPD1 LYST MMP16 MN1 MTUS1 NEDD9 NFIB NKD2 NRCAM NRG1 NSG1 NUAK1 PCSK6 PDE1C PDE3A PGF PHGDH PLCE1 PMEPA1 PRSS12 PSAT1 PTHLH PTK7 RAI2 RGN ROR2 SBSPON SCARA3 SGCG SH3PXD2A SLIT3 SNAP25 SSC5D SULF2 TBX3 TENM3 TENM4 THBS2 TJP2 TNIK VSTM4 YPEL1 ZFPM2 ZNF503

Column: supp_gr.229070.117_Supplemental_Table_S3.xlsx-Supplemental_Table_S3-Unnamed_16
Caption: Supplemental Material
Genes (143): ABCA8 ABCB4 ABCG2 ACADVL ADAMTS15 ADAMTS2 ADAMTS6 ADRA2C AJAP1 ALDH1A3 ALPL AOC3 ARHGAP26 ARHGDIB ARMH4 ATP10A AUTS2 BEX4 BGN BHLHE40 C3orf70 CA12 CACNA1C CD9 CDH6 CELSR2 CHST15 CHSY3 CLCN4 CNN1 COL18A1 COL4A1 COL4A2 COL5A3 CXCL12 DACT1 DIO2 DSP EBF1 EGFLAM EIF4E3 EPHB3 ESR1 EXPH5 EYA4 FAS FAT1 FBLN5 FERMT3 FHL2 FHOD3 FKBP5 FMN1 FOXD2 FOXO1 FSTL3 GADD45B GAS7 GPNMB GUCY1B1 HHIPL1 HOXB2 HPSE2 HUNK IGF2BP1 IGFBP2 IHO1 IL17RD INSR ITGA11 JAM2 KAZN KCNE4 KIAA1755 KIF26B LARGE1 LBH LGMN LOXL3 LPAR3 LYPD1 LYPD3 MAN1C1 MLPH MN1 MTUS1 MXRA5 NEDD9 NOTCH3 NR4A2 NREP NSG1 OLFML2B PAQR5 PARD3B PAWR PCDH7 PCSK6 PDE3A PDZD2 PGAP1 PITX2 PLAT PMEPA1 PODNL1 PRCD PRKG1 PTPRQ PXDC1 PYGM RASGRP2 RCN3 RGN RNF145 RNF152 SDC2 SEMA3C SEPTIN6 SERPINB9 SGCE SH3BP5 SH3PXD2A SH3TC1 SHC4 SLC1A4 SLC22A23 SNTB1 STS SULF2 SVEP1 SYNE1 TAGLN TENM4 THBS2 TINAGL1 TJP2 TMEM130 TMEM212 TMTC2 TNS1 TRAM2 VIT VSTM4

Column: supp_gr.229070.117_Supplemental_Table_S3.xlsx-Supplemental_Table_S3-Unnamed_17
Caption: Supplemental Material
Genes (170): ABCA8 ABCB4 ABCG2 ACADVL ACTA2 ADAMTS15 ADAMTS2 ADAMTS6 ADRA2C AJAP1 ALDH1A3 ALPL AOC3 APBA1 ARHGAP26 ARHGDIB ARMH4 ATP10A AUTS2 BEX4 BGN BHLHE40 C3orf70 CA12 CACNA1C CACNA1H CD9 CDH6 CELSR2 CERS6 CHST15 CHSY3 CLCN4 CNN1 COBLL1 COL15A1 COL18A1 COL4A2 COL5A3 CXCL12 CYGB CYP1B1 DACT1 DAPK2 DIO2 DLC1 DMD DSP EBF1 EGFLAM EIF4E3 EPHB3 ESR1 EXPH5 EYA4 FAM110B FAT1 FBLN5 FERMT3 FHL2 FHOD3 FKBP5 FLRT2 FMN1 FOXD2 FOXO1 FSTL3 GADD45B GAS7 GDF6 GPNMB GREM2 GUCY1B1 HHIPL1 HOXB2 HPSE2 HUNK IGF2BP1 IGFBP2 IHO1 IL17RD INSR ITGA11 JAM2 KAZN KCNE4 KIAA1755 KIF26B LARGE1 LBH LGMN LGR4 LOXL3 LPAR3 LYPD1 LYPD3 MAN1C1 MLPH MMD MN1 MTUS1 MXRA5 NEDD9 NFIB NHSL2 NOTCH3 NR4A2 NREP NSG1 NXNL2 OLFML2B PAQR5 PARD3B PAWR PCDH7 PCSK6 PDE3A PDZD2 PGAP1 PHLDA1 PITX2 PLAT PMEPA1 PODNL1 PRKG1 PTPRQ PXDC1 PYGM RAMP1 RASGRP2 RCN3 RGN RNF152 RNF182 SDC2 SEMA3C SEMA5A SEPTIN6 SERPINB9 SERTAD4 SESN3 SGCE SH3BP5 SH3PXD2A SH3TC1 SHC4 SLC1A4 SLC22A23 SLC24A3 SNTB1 STS SULF2 SVEP1 SYNE1 TAGLN TENM3 TENM4 THBS2 TINAGL1 TJP2 TMEM130 TMEM212 TMOD2 TMTC2 TNS1 TRAM2 TRMT9B VIT VSTM4 ZNF503

Column: supp_gr.229070.117_Supplemental_Table_S11.xlsx-Supplemental_Table_S11-Supplemental_Table_S11_Primer_sequences_for_quantitative_RT-PCR
Caption: Supplemental Material
Genes (17): ABCB4 CYP1B1 EBF1 EPHB6 ESR1 GAPDH GDF6 GUCY1B1 HOXD8 HPRT1 IGFBP2 ITGA11 NEDD9 PITX2 SDC2 SFRP1 THBS2
